Paper: PMC10135873
Source: Rummagene, which extracts columns of genes from supplementary tables. Genes are given as human symbols even where the study used another organism, and not in the table's order.

Column: Table2.DOCX-0-Gene
Caption: Click here for additional data file
Genes (28): ABCA4, BBS1, BEST1, CDHR1, CEP78, CERKL, CLN3, CRB1, CRX, EYS, HMCN1, IFT172, IMPDH1, KLHL7, MYO7A, NR2E3, PDE6B, PRCD, PRPF31, PRPF8, PRPH2, RDH12, RHO, RP1, RPGR, TUB, USH1C, USH2A
